Paper: PMC12288964 (part 2 of 2)
Source: Rummagene, which extracts columns of genes from supplementary tables. Genes are given as human symbols even where the study used another organism, and not in the table's order.

Column: jciinsight-10-189636-s112.xlsx-IPFHC-IPFSmallAirway-gene; jciinsight-10-189636-s112.xlsx-IPFSmallAirway-CtrlSmallAirway-gene; jciinsight-10-189636-s112.xlsx-IPFHC-CtrlSmallAirway-gene; jciinsight-10-189636-s112.xlsx-IPFAlveoli-CtrlAlveoli-gene; jciinsight-10-189636-s112.xlsx-EpiOverlingFF-IPFAlveoli-gene; and 7 more
Genes (2338): A1BG, A2M, AAK1, AAMDC, AAR2, AARS1, AASS, ABCA3, ABCC1, ABCD3, ABCE1, ABCF1, ABCF2, ABHD11, ABHD14B, ABHD16A, ABI1, ABLIM1, ABR, ABRAXAS2, ACAA2, ACADM, ACADS, ACADSB, ACADVL, ACAT1, ACBD3, ACO1, ACO2, ACOT1, ACOT13, ACOT9, ACP1, ACP2, ACP5, ACSF2, ACSL3, ACSL5, ACSS1, ACSS2, ACSS3, ACTB, ACTG1, ACTG2, ACTL6A, ACTN1, ACTN2, ACTN4, ACTR1A, ACTR1B, ACTR2, ACTR3, ACY1, ACYP1, ADAM10, ADD1, ADD3, ADH1B, ADH1C, ADH5, ADIRF, ADK, ADNP, ADPGK, ADSS2, AEBP1, AFG3L2, AGER, AGFG1, AGL, AGPS, AGR2, AGR3, AGT, AGTRAP, AHCY, AHCYL1, AHCYL2, AHNAK, AHNAK2, AHSA1, AHSG, AIDA, AIF1, AIFM1, AIMP2, AIP, AK1, AK2, AK3, AK9, AKAP12, AKAP8, AKAP9, AKR1C2, AKR1C3, AKR7A2, ALAD, ALB, ALCAM, ALDH18A1, ALDH1A1, ALDH1A2, ALDH1A3, ALDH1B1, ALDH1L2, ALDH2, ALDH3A1, ALDH3A2, ALDH5A1, ALDH6A1, ALDH7A1, ALDH9A1, ALDOA, ALG1, ALG5, ALOX12B, ALOX15, ALOX5, ALOX5AP, ALOXE3, ALYREF, AMBP, AMPD3, AMY1B, ANAPC1, ANK2, ANKRD54, ANP32A, ANPEP, ANXA1, ANXA11, ANXA2, ANXA3, ANXA5, ANXA6, ANXA7, AOC3, AP1B1, AP1M1, AP1S1, AP2A2, AP2B1, AP3B1, AP3D1, AP3M1, APCS, APEX1, APMAP, APOA1, APOA2, APOA4, APOBR, APOC3, APOD, APOE, APOH, APOL1, APOL2, APOOL, APPL1, APRT, AQP1, AQP4, AQP5, AQR, ARAF, ARCN1, ARF6, ARFGAP1, ARFGAP2, ARFGEF1, ARFIP1, ARFIP2, ARG1, ARHGAP1, ARHGAP18, ARHGDIA, ARHGDIB, ARHGEF1, ARHGEF12, ARHGEF2, ARHGEF7, ARID1A, ARL3, ARL6IP4, ARL6IP5, ARL8B, ARPC1B, ARPC2, ARPC3, ARPC4, ARPC5L, ARPIN, ARPP19, ARRB1, ARSA, ARSD, ARVCF, ASL, ASPH, ASPRV1, ASS1, ATAD3B, ATIC, ATL3, ATOX1, ATP1B1, ATP1B3, ATP2A2, ATP2A3, ATP2B4, ATP2C1, ATP5F1A, ATP5F1B, ATP5F1C, ATP5F1D, ATP5ME, ATP5MG, ATP5MK, ATP5PB, ATP5PF, ATP5PO, ATP6AP2, ATP6V0A1, ATP6V0D1, ATP6V1A, ATP6V1B2, ATP6V1C1, ATP6V1F, ATP6V1G1, ATP6V1H, ATP8B1, ATP9A, ATXN10, ATXN2L, AZU1, B2M, BAG3, BAIAP2L1, BANF1, BASP1, BAX, BAZ1B, BBS7, BCAP31, BCAT2, BCKDHA, BCKDK, BCLAF1, BDH2, BGN, BID, BKGD, BLOC1S2, BLVRB, BNIP1, BOK, BOLA2, BPGM, BPIFB1, BPNT1, BPNT2, BROX, BST2, BTF3L4, BUB3, BZW1, C1QA, C1QB, C1QC, C1S, C3, C4A, C4B, C6, C7, C8G, C9, CA1, CA2, CA3, CAB39, CACYBP, CALD1, CALM1, CALR, CALU, CAMK1D, CAMK2G, CAMP, CAMSAP3, CAND1, CANX, CAP1, CAPG, CAPN1, CAPN7, CAPNS1, CAPS, CAPZA1, CAPZA2, CARHSP1, CARM1, CARMIL1, CARS1, CASK, CAST, CAT, CAVIN1, CAVIN2, CBX1, CBX5, CCAR1, CCAR2, CCDC124, CCDC13, CCDC146, CCDC170, CCDC180, CCDC181, CCDC22, CCDC39, CCDC40, CCDC47, CCDC50, CCDC57, CCDC6, CCDC9, CCP110, CCS, CCT2, CCT3, CCT5, CCT6A, CCT7, CCT8, CD109, CD163, CD209, CD2AP, CD34, CD36, CD44, CD55, CD59, CD63, CD74, CD81, CD82, CD9, CD99, CDA, CDC16, CDC37, CDC42, CDC5L, CDH5, CDHR3, CDIPT, CDK5RAP3, CDS2, CEACAM5, CEACAM6, CEP135, CEP164, CEP170, CEP170B, CEP290, CES1, CETN2, CFAP126, CFAP141, CFAP161, CFAP20, CFAP206, CFAP44, CFAP46, CFAP53, CFAP69, CFAP70, CFAP77, CFB, CFHR1, CFL1, CFL2, CHCHD2, CHCHD3, CHCHD6, CHD4, CHIT1, CHMP1A, CHMP2A, CHMP2B, CHMP3, CHMP4A, CHMP6, CHORDC1, CHTOP, CIB1, CILP, CIMAP1B, CIMIP2B, CIRBP, CISD2, CKAP4, CKAP5, CKB, CKM, CKMT1A, CLC, CLDN1, CLEC3B, CLIC1, CLIC2, CLIC4, CLIC6, CLINT1, CLIP1, CLPB, CLPP, CLPTM1, CLPX, CLTA, CLTB, CLTC, CMA1, CMBL, CMC1, CMPK2, CMTM7, CNDP2, CNIH4, CNN1, CNN2, CNN3, CNOT1, CNP, CNPY2, COA3, COASY, COBLL1, COG1, COG2, COG5, COL10A1, COL12A1, COL14A1, COL15A1, COL16A1, COL18A1, COL1A1, COL1A2, COL21A1, COL2A1, COL3A1, COL4A1, COL4A2, COL4A3, COL4A5, COL5A1, COL5A2, COL6A6, COL8A1, COLGALT1, COMMD2, COMT, COPA, COPB1, COPB2, COPG1, COPS2, COPS5, COPS6, COPS7A, COPZ1, CORO1A, CORO1C, CORO7, COTL1, COX4I1, COX5B, COX6B1, COX6C, COX7A2, COXFA4, CP, CPA3, CPNE1, CPNE3, CPPED1, CPQ, CPSF1, CPSF6, CPT1A, CPT2, CPVL, CRABP2, CREB1, CRIP2, CRKL, CRNN, CROCC, CROCC2, CRP, CRTAP, CRYAB, CRYBG1, CRYM, CRYZ, CS, CSK, CSNK1A1, CSNK1E, CSNK2A1, CSPP1, CSRP1, CST3, CST6, CSTB, CSTF2, CSTF3, CTNNB1, CTNND1, CTSB, CTSD, CTSE, CTSG, CTSH, CTSL, CTSS, CTSZ, CTTN, CUL1, CUL3, CUL4A, CUTA, CUX1, CYB5A, CYB5B, CYB5R3, CYBA, CYBB, CYBRD1, CYC1, CYCS, CYFIP1, CYP27A1, CYP2S1, CYP4X1, CYP51A1, CYP7B1, CYRIB, CYSTM1, CZIB, DAD1, DAP, DARS1, DBI, DBN1, DBNL, DBR1, DCAF1, DCAF5, DCD, DCLK1, DCN, DCPS, DCTN2, DCXR, DDAH1, DDAH2, DDB2, DDOST, DDRGK1, DDX17, DDX39B, DDX3X, DDX42, DDX5, DDX60, DECR1, DECR2, DEFA1, DEK, DENR, DERA, DERPC, DFFA, DGKA, DHCR7, DHRS3, DHRS4, DHRS7, DHRS7B, DHX15, DHX29, DHX30, DHX9, DLAT, DLD, DLGAP4, DLST, DMD, DMKN, DNAAF1, DNAAF3, DNAAF5, DNAH1, DNAH10, DNAH12, DNAH2, DNAH6, DNAH7, DNAH9, DNAI1, DNAI2, DNAJA1, DNAJA2, DNAJA4, DNAJB1, DNAJB11, DNAJB2, DNAJB6, DNAJC3, DNAJC5, DNAJC7, DNAJC8, DNAL1, DNALI1, DNASE2, DNM1L, DNPEP, DOCK1, DOCK2, DOCK9, DPM1, DPM3, DPP4, DPP7, DPT, DPY30, DPYD, DPYSL3, DRC7, DSG2, DSP, DTD1, DTNA, DUOX1, DUSP23, DYNC1H1, DYNC1LI1, DYNC1LI2, DYNLL1, DYNLL2, DYNLRB1, DYNLRB2, DYNLT1, DYNLT2B, DYSF, EBP, ECH1, ECI2, ECM1, EDF1, EEA1, EEF1A1, EEF1B2, EEF1E1, EEF1G, EEF2, EFEMP2, EFHC1, EFHC2, EFTUD2, EGFR, EHD1, EHD2, EHD4, EIF1, EIF1AY, EIF2A, EIF2AK2, EIF2B3, EIF2B5, EIF2S1, EIF2S2, EIF2S3, EIF3A, EIF3B, EIF3D, EIF3E, EIF3F, EIF3H, EIF3J, EIF3K, EIF4A1, EIF4A2, EIF4B, EIF4G2, EIF4H, EIF5A, EIF6, ELANE, ELAVL1, ELMO1, ELMO2, ELMOD2, ELN, ELOC, EMC2, EMC3, EMC4, EMD, EML1, EML2, EML3, ENAH, ENO1, ENO2, ENO3, ENSA, EP400, EPB41L1, EPB41L2, EPHX2, EPM2AIP1, EPN1, EPPK1, EPRS1, EPS8, EPX, ERAP1, ERAP2, ERBIN, ERG28, ERGIC1, ERGIC3, ERH, ERICH3, ERLIN1, ERLIN2, ERP29, ERP44, ESRP2, ESYT1, ETFB, ETFDH, ETHE1, EVPL, EWSR1, EXOC7, EXOC8, EXOSC2, EXOSC3, EXOSC9, EZR, F12, F13A1, F2, FABP4, FABP5, FAH, FAHD1, FAM107B, FAM120A, FAM3C, FARP1, FARSA, FASN, FAU, FBLN2, FBLN5, FBN1, FBN3, FBP1, FBP2, FDFT1, FDPS, FDX1, FDXR, FGA, FGB, FGG, FH, FHL1, FHL2, FHL3, FIP1L1, FIS1, FKBP15, FKBP1A, FKBP4, FKBP8, FKBP9, FLII, FLNA, FLNB, FMNL1, FN1, FN3K, FNBP1L, FNTA, FOLR1, FSCN1, FTH1, FTL, FUBP1, FUBP3, FUCA1, FUS, FXYD1, FYCO1, G3BP1, G3BP2, GAA, GADD45GIP1, GALE, GALM, GALNT2, GALNT7, GALT, GANAB, GART, GAS2L2, GATM, GBE1, GBF1, GBP1, GC, GCDH, GDI1, GDI2, GET3, GFUS, GGA2, GGCT, GGT5, GHITM, GIGYF2, GIMAP1, GIPC1, GK, GLA, GLB1, GLG1, GLIPR2, GLO1, GLOD4, GLRX, GLRX3, GLS, GLUL, GLYR1, GMDS, GMFB, GMFG, GMPPB, GMPR2, GMPS, GNA14, GNAI1, GNAI2, GNAI3, GNAQ, GNAS, GNB2, GNG12, GNG5, GNG7, GNL1, GNPDA1, GOLGA1, GOLGA2, GOLGA3, GOLGA4, GOLGA5, GOLGB1, GOLM1, GORASP2, GOT2, GPAA1, GPD1L, GPI, GPNMB, GPRC5A, GPRC5C, GPX1, GPX3, GPX4, GRHPR, GRN, GRSF1, GSN, GSPT1, GSS, GSTA2, GSTA4, GSTK1, GSTM1, GSTO1, GSTP1, GSTT1, GTF2I, GUSB, GYG1, H1-0, H1-10, H1-2, H1-3, H1-5, H2AC11, H2AC6, H2AZ1, H2BC12, H2BC18, H2BC26, H3-7, H3C1, H4C1, H6PD, HACD2, HACL2, HADH, HADHB, HAPLN1, HBA2, HBB, HBD, HBG1, HBG2, HCFC1, HCLS1, HDAC1, HDDC2, HDGFL3, HDHD5, HDLBP, HEBP1, HEBP2, HEXA, HEXB, HIBADH, HIGD1A, HINT1, HINT2, HIP1, HIP1R, HK1, HK3, HLA-A, HLA-B, HLA-DPA1, HLA-DPB1, HLA-DQB1, HLA-DRA, HLA-DRB1, HLA-DRB3, HLA-DRB5, HM13, HMCN1, HMGA1, HMGB1, HMGB2, HMGB3, HMGN1, HMGN5, HMOX1, HMOX2, HNRNPA1, HNRNPA2B1, HNRNPAB, HNRNPC, HNRNPD, HNRNPF, HNRNPH2, HNRNPH3, HNRNPK, HNRNPL, HNRNPLL, HNRNPM, HNRNPR, HNRNPU, HNRNPUL2, HOOK3, HP, HP1BP3, HPCAL1, HPGD, HPX, HRG, HS1BP3, HSBP1, HSD17B10, HSD17B12, HSD17B13, HSD17B2, HSD17B4, HSD17B8, HSDL2, HSP90AA1, HSP90AB1, HSP90B1, HSPA1A, HSPA2, HSPA4, HSPA4L, HSPA5, HSPA8, HSPA9, HSPB6, HSPD1, HSPE1, HSPG2, HTATSF1, HTRA2, HVCN1, HYI, IARS1, IARS2, IBA57, IDH1, IDH2, IDH3G, IFI16, IFITM1, IFT122, IFT140, IFT172, IFT22, IFT38, IFT56, IFT57, IFT81, IGF2BP2, IGLL5, IK, IKBIP, IL16, IL18, IL1RN, ILF2, ILF3, ILK, ILKAP, IMPDH2, INF2, IPO4, IPO7, IQGAP1, IRF2BP2, IRF9, ISOC2, IST1, ISYNA1, ITGAV, ITGB2, ITGB4, ITIH1, ITIH2, ITIH4, ITPR1, ITPR3, ITPRID2, JCHAIN, JPT2, JUP, KANK2, KCTD12, KHDRBS1, KHSRP, KIF13B, KIF21A, KIF2A, KIF3B, KIF5B, KLC1, KLC2, KLKB1, KMT2A, KNG1, KPLCE, KPNA1, KPNA3, KPNA4, KPNA6, KPNB1, KRT1, KRT12, KRT13, KRT15, KRT23, KRT24, KRT27, KRT3, KRT36, KRT4, KRT71, KRT73, KRT75, KRT78, KRT79, KRT80, KRT84, KRT9, KTN1, KYNU, LACRT, LACTB, LAMA3, LAMA5, LAMB1, LAMC1, LAMP1, LAMP2, LAMTOR1, LAMTOR4, LAP3, LARP1, LARP4, LARS1, LASP1, LBR, LCA5, LCLAT1, LCP1, LDHA, LDHB, LEO1, LETM1, LGALS1, LGALS3, LGALS3BP, LGALS9, LHPP, LIMS1, LIN7C, LMAN2, LMNA, LMNB1, LMNB2, LOC102724023, LONP1, LORICRIN, LPCAT2, LPCAT3, LRBA, LRG1, LRP1, LRPAP1, LRPPRC, LRRC23, LRRC46, LSM12, LSM3, LSM4, LSM5, LSM7, LSM8, LSP1, LSR, LSS, LTBP1, LTBP2, LTC4S, LTF, LUC7L2, LUM, LUZP1, LXN, LYN, LYPLA1, LZTFL1, M6PR, MACROH2A1, MACROH2A2, MAD1L1, MAGED2, MAGT1, MAL2, MAN2B1, MANF, MAOB, MAP1A, MAP1B, MAP2K2, MAP4, MAP7, MAP9, MAPK1, MAPRE1, MAPRE3, MARCKS, MARCKSL1, MARK2, MARS1, MAT2A, MAT2B, MATR3, MBNL1, MBOAT7, MCAM, MCAT, MCCC1, MCFD2, MCTS1, MDH1, MDH2, MECP2, MESD, METAP2, MFAP2, MFAP4, MFN2, MGP, MGST1, MGST2, MGST3, MIA3, MICAL1, MICAL2, MICU1, MIEN1, MIF, MIPEP, MIX23, MLEC, MLF1, MMAB, MMP23B, MMP9, MMRN1, MMRN2, MNDA, MOB1B, MOGS, MON2, MOV10, MPDU1, MPO, MPRIP, MPST, MRC1, MRC2, MROH1, MRPL1, MRPL12, MRPL39, MRPL46, MRPL58, MRPS15, MRPS18A, MRPS21, MRPS22, MRPS23, MRPS26, MRPS6, MRPS9, MSH6, MSN, MT-ATP6, MT-CO2, MTA2, MTARC2, MTCH1, MTCH2, MTDH, MTHFD1, MTX2, MUC1, MUC4, MUC5AC, MUC5B, MUC7, MUCL1, MVP, MX1, MXRA5, MXRA7, MYADM, MYCBP2, MYDGF, MYH10, MYH11, MYH9, MYL9, MYLK, MYO18A, MYO1C, MYO1D, MYO1E, MYO1F, MYO1G, MYOF, MZB1, NAA10, NACA, NADK2, NAGA, NAGK, NAMPT, NAP1L1, NAP1L4, NAPG, NAPRT, NAPSA, NARS1, NASP, NBAS, NCCRP1, NCEH1, NCF4, NCK1, NCKAP1, NCOA5, NCSTN, NDRG1, NDRG2, NDUFA10, NDUFA12, NDUFA6, NDUFA9, NDUFAB1, NDUFB1, NDUFB10, NDUFB3, NDUFB4, NDUFB5, NDUFB7, NDUFB8, NDUFB9, NDUFS1, NDUFS2, NDUFS6, NDUFS7, NDUFV1, NDUFV2, NECAP2, NECTIN2, NEDD8, NEFM, NEK9, NELFE, NENF, NES, NEU2, NFIB, NHERF1, NHERF2, NHLRC2, NHSL3, NIBAN1, NID1, NID2, NIPBL, NIPSNAP2, NIPSNAP3A, NIT2, NKX2-1, NME1, NME7, NME9, NMT1, NNT, NONO, NOP56, NOP58, NPC2, NPEPPS, NPHP1, NPHP4, NPLOC4, NPM1, NQO2, NRAS, NSFL1C, NSUN2, NT5DC1, NT5E, NTPCR, NUCB1, NUCB2, NUCKS1, NUCLEOLIN, NUDCD2, NUDT3, NUMA1, NUP107, NUP133, NUP155, NUP205, NUP210, NUP54, NUP93, NUTF2, NXF1, OCIAD1, ODAD2, ODAD3, OGN, OLFML3, OPA1, OPLAH, OPTN, ORM1, ORM2, OSBP, OSGEP, OSTF1, OTUD4, OTUD6B, OXCT1, OXSR1, P3H1, P4HA2, P4HB, PA2G4, PABPC1, PABPC4, PACSIN2, PAFAH1B1, PAICS, PAK1, PAK2, PALLD, PALM, PAM, PANK2, PANK4, PAPSS1, PAPSS2, PARK7, PARP1, PARP4, PARP9, PARVA, PAWR, PBDC1, PBLD, PCBP1, PCBP2, PCCA, PCDH1, PCK2, PCMT1, PCNA, PCYT1A, PDCD10, PDCD4, PDCD6, PDCD6IP, PDE4DIP, PDHA1, PDIA3, PDIA4, PDIA5, PDLIM2, PDLIM3, PDLIM5, PDLIM7, PDPR, PDS5A, PDS5B, PDXK, PEA15, PEBP1, PECAM1, PERP, PFAS, PFDN2, PFKL, PFKM, PFKP, PGAM1, PGD, PGK1, PGLS, PGM1, PGM2, PGM2L1, PGM3, PGM5, PGRMC1, PGRMC2, PHB1, PHB2, PHF3, PHIP, PHLDB1, PHPT1, PI4K2A, PICALM, PIERCE1, PIERCE2, PIGR, PIGT, PIP, PIR, PITHD1, PITPNB, PITRM1, PKM, PKN2, PKP1, PKP2, PKP3, PLA2G4E, PLAA, PLBD1, PLCD1, PLD3, PLEC, PLEKHA7, PLEKHF2, PLEKHS1, PLG, PLGRKT, PLIN3, PLOD1, PLOD3, PLP2, PLPBP, PLRG1, PLS1, PLS3, PLXNB2, PML, PMPCB, PNKP, PNPLA6, PODN, PODXL, POF1B, POLDIP3, POLR1C, POLR2B, POLR2H, POR, POSTN, POTEI, PPA1, PPA2, PPBP, PPFIA1, PPFIBP1, PPIA, PPIB, PPID, PPIL3, PPL, PPM1F, PPME1, PPOX, PPP1CA, PPP1CB, PPP1R13L, PPP2R1A, PPP2R2A, PPP2R5E, PPP3CA, PPP3R1, PPP4C, PPT1, PRAF2, PRDX1, PRDX2, PRDX4, PRDX5, PRDX6, PRELP, PRF1, PRG2, PRG3, PRH1, PRKAA1, PRKAR1A, PRKAR2A, PRKCB, PRKCSH, PRKDC, PRODH, PRPF3, PRPF40A, PRPF8, PRPH, PRPS2, PRPSAP2, PRR12, PRRC1, PRRC2C, PRSS2, PRSS3, PSAP, PSIP1, PSMA1, PSMA3, PSMA4, PSMA5, PSMA7, PSMB1, PSMB10, PSMB2, PSMB3, PSMB4, PSMB5, PSMB6, PSMB7, PSMB8, PSMB9, PSMC2, PSMC3, PSMC6, PSMD1, PSMD11, PSMD12, PSMD13, PSMD4, PSMD5, PSMD6, PSMD7, PSMD9, PSME1, PSME2, PSME3, PSPC1, PSPH, PTBP1, PTCD3, PTER, PTGFRN, PTGIS, PTGR1, PTGS1, PTK2, PTK7, PTMA, PTMS, PTPA, PTPN11, PTPN6, PTPRC, PTPRF, PTRHD1, PUF60, PURA, PXN, PYCARD, PYCR3, PYGB, PYGL, PYM1, QARS1, QSOX1, RAB11B, RAB11FIP1, RAB14, RAB18, RAB1A, RAB1B, RAB21, RAB25, RAB27A, RAB27B, RAB2A, RAB34, RAB3GAP2, RAB4B, RAB5A, RAB5B, RAB5C, RAB6A, RAB7A, RAB8A, RAB8B, RABEP2, RABGGTA, RABIF, RAC1, RAC2, RACK1, RAD21, RAD23B, RAD50, RALA, RALGAPA2, RAN, RANBP1, RANBP2, RAP1A, RARRES1, RAVER1, RBBP4, RBBP7, RBBP9, RBKS, RBM10, RBM12, RBM14, RBM17, RBM39, RBM4, RBM4B, RBMS1, RBMX, RBP1, RBP4, RBPMS, RBX1, RCC1, RCC2, RCN1, RDH11, RECQL, REEP5, RELA, RER1, RETN, RETREG3, RGN, RHEB, RHOA, RHOC, RHOT2, RIBC2, RIGI, RMDN1, RNASE2, RNASE3, RNF213, RNH1, RNPEP, RNPS1, ROCK1, RP1, RP2, RPA1, RPA2, RPL10, RPL10A, RPL12, RPL13, RPL13A, RPL14, RPL15, RPL17, RPL18, RPL19, RPL21, RPL22, RPL23, RPL23A, RPL24, RPL26, RPL27, RPL27A, RPL28, RPL29, RPL3, RPL30, RPL31, RPL32, RPL34, RPL35, RPL35A, RPL36, RPL38, RPL4, RPL5, RPL6, RPL7, RPL7A, RPL8, RPLP0, RPLP1, RPLP2, RPN1, RPN2, RPS10, RPS11, RPS13, RPS14, RPS15, RPS15A, RPS17, RPS18, RPS19, RPS2, RPS20, RPS21, RPS23, RPS24, RPS25, RPS26, RPS27, RPS27A, RPS28, RPS29, RPS3, RPS3A, RPS4X, RPS5, RPS6, RPS6KA1, RPS6KA3, RPS7, RPS8, RPS9, RPSA, RRAGB, RRAS2, RRBP1, RSPH1, RSPH3, RSU1, RTCB, RTN1, RTN4, RTRAF, RUVBL2, S100A10, S100A11, S100A12, S100A13, S100A2, S100A4, S100A6, S100A7, S100A9, SACM1L, SAMHD1, SAP18, SAR1A, SAR1B, SARNP, SARS1, SAXO2, SAXO4, SAXO6, SBDS, SCAMP1, SCAMP3, SCARB2, SCD5, SCEL, SCFD1, SCGB1A1, SCGB1D2, SCGB2A1, SCGB2A2, SCGB3A1, SCIN, SCLT1, SCP2, SCRN1, SCYL1, SCYL2, SDC4, SDCBP, SDF4, SDHA, SDHB, SEC11A, SEC11C, SEC13, SEC16A, SEC22B, SEC23B, SEC23IP, SEC24A, SEC24B, SEC24C, SEC31A, SEC61A1, SEC61B, SEC63, SELENBP1, SEPHS1, SEPTIN10, SEPTIN2, SEPTIN6, SEPTIN7, SEPTIN8, SEPTIN9, SERPINA1, SERPINA3, SERPINA7, SERPINB1, SERPINB13, SERPINB2, SERPINB6, SERPINB9, SERPINC1, SERPIND1, SERPINF1, SERPINF2, SERPING1, SERPINH1, SF3A1, SF3B1, SF3B2, SF3B3, SF3B5, SFPQ, SFTPA2, SFTPB, SFTPC, SFTPD, SFXN1, SFXN3, SGCB, SGPL1, SGSH, SGTA, SH2D4A, SH3BGRL, SH3BGRL3, SH3GL1, SH3KBP1, SHMT1, SHMT2, SHTN1, SIGIRR, SIRT5, SKIC2, SKP1, SLAIN2, SLC23A2, SLC25A1, SLC25A11, SLC25A13, SLC25A3, SLC25A4, SLC25A5, SLC25A6, SLC27A1, SLC27A2, SLC30A9, SLC34A2, SLC35F6, SLC44A2, SLK, SLMAP, SLTM, SLURP2, SMAP1, SMARCB1, SMARCD1, SMPD2, SMPD3, SMS, SMTN, SMU1, SNAP23, SNAP29, SNAPIN, SNCG, SND1, SNF8, SNRPA, SNRPA1, SNRPB2, SNRPC, SNRPD1, SNRPD2, SNRPD3, SNRPE, SNRPF, SNTB2, SNU13, SNW1, SNX12, SNX18, SNX2, SNX27, SNX5, SNX6, SNX9, SOD1, SOD2, SOD3, SORBS1, SORBS2, SP100, SPAG1, SPAG7, SPAG8, SPCS1, SPCS2, SPCS3, SPINK5, SPNS1, SPON1, SPR, SPRR1A, SPRR3, SPRYD4, SPTAN1, SPTBN2, SQOR, SQSTM1, SRC, SRCIN1, SRI, SRP14, SRP54, SRP68, SRPRA, SRPRB, SRPX, SRRM1, SRSF1, SRSF10, SRSF11, SRSF2, SRSF5, SRSF6, SRSF9, SSB, SSBP1, SSH3, SSR1, SSR3, SSRP1, ST13, ST6GALNAC1, STAM2, STAMBP, STAT3, STAT5A, STAT6, STAU1, STBD1, STEAP3, STING1, STIP1, STK11IP, STK24, STK26, STK3, STK33, STMN1, STOM, STRAP, STRN, STRN3, STS, STT3B, STUB1, STX12, STX5, STX7, STXBP2, STXBP3, SUB1, SUCLA2, SUCLG1, SUCLG2, SUGP2, SUGT1, SULT1A1, SULT2B1, SUMF1, SUMF2, SUMO1, SUN2, SUOX, SUPT16H, SUPT5H, SURF4, SUSD2, SVIL, SYAP1, SYNCRIP, SYNE2, SYNGR2, SYNJ2BP, SYNPO, SYPL1, SYVN1, TACSTD2, TAF15, TAGLN, TALDO1, TAP1, TAP2, TAPBPL, TARS1, TATDN1, TBCA, TBL1XR1, TBL2, TBXAS1, TCEA1, TCERG1, TCIRG1, TCOF1, TCP1, TEKT1, TEKT4, TES, TF, TFAM, TFG, TFRC, TGFBI, TGM1, TGM2, TGOLN2, THBS1, THEM6, THNSL1, THOC6, THOC7, THOP1, THRAP3, THUMPD1, THYN1, TIAL1, TIGAR, TIMCC, TIMM8B, TIMM9, TIMP3, TIPRL, TJP2, TKT, TM7SF2, TM9SF1, TM9SF3, TM9SF4, TMC5, TMED1, TMED10, TMED2, TMED7, TMED9, TMEM109, TMEM123, TMEM198, TMEM205, TMEM231, TMEM245, TMEM33, TMEM43, TMEM63A, TMEM67, TMOD1, TMPO, TMSB10, TMSB4X, TMSB4Y, TMT1A, TMX1, TMX3, TMX4, TNC, TNS1, TOM1, TOMM20, TOMM22, TOMM34, TOP1, TOR1A, TOR1AIP1, TOR1AIP2, TP53I3, TP53RK, TPI1, TPM2, TPM3, TPM4, TPP1, TPPP3, TPT1, TRA2A, TRA2B, TRAP1, TRAPPC3, TRIM2, TRIM28, TRIM56, TRIM71, TRIOBP, TRIP10, TRIR, TRMT112, TSG101, TSGA10, TSLIG3A, TSLIG3B, TSN, TSNAX, TSPAN8, TTC21B, TTC38, TTR, TUBA1A, TUBA3E, TUBB1, TUBB2A, TUBB2B, TUBB3, TUBB4B, TUBB6, TUFM, TWF1, TWF2, TXLNA, TXN, TXNDC12, TXNDC17, TXNDC5, TXNL1, TXNRD1, TYMP, U2AF2, U2SURP, UBA1, UBA2, UBA3, UBA6, UBE2D3, UBE2L3, UBE2L6, UBE2N, UBE2V1, UBQLN1, UBXN1, UBXN11, UBXN4, UBXN6, UCHL1, UCHL3, UFC1, UFD1, UFL1, UFM1, UFSP2, UGGT1, UGP2, UGT1A6, UNC13D, UNC45A, UNC93B1, UPF1, UPP1, UQCRB, UQCRC1, UQCRC2, USO1, USP15, USP5, USP8, UTRN, VAC14, VAMP2, VAMP5, VAMP8, VANGL1, VAPA, VAPB, VARS1, VASP, VAT1, VAV1, VCP, VCPIP1, VDAC1, VDAC2, VDAC3, VILL, VIM, VKORC1, VPS11, VPS13C, VPS25, VPS26B, VPS26C, VPS28, VPS29, VPS33A, VPS35, VPS35L, VPS36, VPS4A, VPS4B, VPS51, VPS52, VTA1, VTI1B, VTN, VWA5A, VWA8, VWF, WARS1, WASF2, WASHC2A, WASHC4, WASL, WBP2, WDR11, WDR19, WDR47, WDR5, WDR54, WDR77, WFS1, WIPF1, XPNPEP1, XPNPEP3, XPO1, XRCC5, XRCC6, XRN2, YARS1, YBX1, YBX3, YIF1A, YKT6, YLPM1, YOD1, YTHDF2, YWHAB, YWHAE, YWHAG, YWHAZ, ZC2HC1A, ZC3H14, ZC3H15, ZC3HAV1, ZFR, ZMPSTE24, ZNF638, ZRANB2, ZSCAN18, ZW10, ZZEF1

Column: jciinsight-10-189636-s112.xlsx-IPFSmallAirway-CtrlSmallAirway-CFAP46
Genes (189): ACAT1, AGFG1, AHNAK, AIDA, ALAD, ALB, ALOX12B, ANP32A, ANXA3, AOC3, APOA1, APOA2, ARL6IP5, ARRB1, ARVCF, ATAD3B, ATL3, ATP5PF, ATP6V1A, ATXN2L, BASP1, BLVRB, BZW1, C3, C4B, CALM1, CANX, CAPN7, CAVIN2, CBX1, CCDC181, CDA, CFAP44, CFAP53, CFB, CLIP1, CLPX, CMBL, CNN2, COL3A1, COPS2, COTL1, CPT2, CYB5A, CYB5B, CZIB, DENR, DNAH7, DNAI1, DNAL1, DNALI1, DNASE2, DOCK9, DPP4, DTD1, DYNLL1, DYNLT1, EFHC1, EFHC2, EIF2S2, EIF3J, EIF6, ENSA, EPB41L1, EXOC7, EXOSC3, FDX1, FHL1, GAA, GBF1, GLB1, GLRX, GOLGA3, GOLGB1, GOLM1, GPNMB, GPRC5A, H2AC6, HDGFL3, HDLBP, HNRNPD, HNRNPLL, HPX, HSBP1, HSP90AA1, HVCN1, IFI16, ILF3, IQGAP1, KPNA6, LAMP2, LASP1, LDHB, LUM, LYN, MAL2, MAPRE1, MARCKS, MECP2, MESD, MICAL2, MIF, MYDGF, MYLK, NAGK, NDRG2, NDUFA12, NDUFA9, NDUFAB1, NES, NEU2, NHERF2, NME9, NPC2, NUCB2, ODAD2, ODAD3, OXCT1, P4HB, PARP4, PCCA, PCNA, PCYT1A, PDIA3, PDLIM2, PDLIM7, PEBP1, PFKL, PI4K2A, PIP, PLD3, PLEKHS1, PLP2, PPIA, PPME1, PRSS2, PRSS3, PSMA1, PSMB1, PSMB2, PSMB3, PSMB5, PSMB6, PSMD12, PSPH, RBM17, RMDN1, ROCK1, RPL17, RPS28, SCAMP1, SERPINF1, SFTPA2, SFTPB, SLC23A2, SLC27A2, SLK, SSB, STAM2, STOM, STUB1, SUCLA2, SUSD2, SYPL1, TF, TGM2, THNSL1, TMEM123, TMEM43, TNS1, TPM3, TRA2A, TRIM71, TUBA1A, TUBA3E, TXNRD1, TYMP, UBA6, UBQLN1, UBXN1, UFC1, VAMP2, VAPB, VAV1, VPS25, VPS35, WASHC2A, WASHC4, YTHDF2
